Source: Rummagene, which extracts columns of genes from supplementary tables. Genes are given as human symbols even where the study used another organism, and not in the table's order.

Genes (14): LGALS3BP AGPAT3 CREBL2 CARM1 CKAP2L HJURP HAGH NCAPH NUSAP1 SPAG5 CHKA DTL RRM2 EZH2
Column: 12936_2021_3839_MOESM1_ESM.csv--Gene
Caption: increased or decreased at each time interval for each study are shown in Fig. **1**  Additional file 1: Table S1. Shared protection genes in IMRAS and BSPZV1, and associated BTMs

Paper: PMC8267772
